Paper: PMC3744447
Gene lists read by software from the paper's tables and supplementary files (Rummagene). Names were converted to human gene symbols, whatever the organism studied; row order is not kept.

Column: pgen.1003699.s009.xls-Sheet1-Transcript
Caption: 1.24 fold in response to NEE (NEE-induced, NI) whereas 70 were repressed (NEE-repressed, NR; **Table S2**)  Transcripts regulated in the mouse somatosensory cortex following 3 hours of NEE stimulation, as compared to untimulated control. For each transcript, fold change, log2(fold change), p-value and adjusted p-value are shown. 196 up-regulated and 70 down-regulated transcripts with adjusted p-value<0.05 are listed.(XLS)  Click here for additional data file
Genes (251): ACP1, ADIPOR2, ALCAM, ALKBH3, AMDHD2, ANXA11, APBA3, APP, ARC, BAG3, BCKDK, BCL6, BDNF, BHLHE40, CABLES1, CADM1, CAMK1G, CAPN2, CARHSP1, CBLN4, CC2D1B, CCAR1, CCDC134, CCN4, CCND2, CCND3, CDC37L1, CDKN1A, CENPA, CEP89, CFP, CHORDC1, CLK1, COQ10B, CRELD2, CREM, CSRNP1, DACT2, DDIT4, DDX17, DEDD2, DIO2, DNAJB1, DNAJB11, DNAJB5, DOK3, DUSP1, DUSP14, DUSP4, DUSP5, DUSP6, DYRK3, E2F6, EFNB1, EGR1, EGR2, EGR3, EGR4, ELFN2, ERF, ERRFI1, FANCE, FASTKD5, FBH1, FBXL4, FBXO33, FKBP4, FKBP5, FMNL1, FOS, FOSB, FOSL2, FRMD6, GADD45A, GADD45B, GADD45G, GALNT9, GFOD1, GFRA4, GKAP1, GMPR, GNAI2, GOLM1, GPR3, GPR68, GPT2, GSK3A, GTF3C4, HAGHL, HECTD2, HERPUD1, HEXB, HEXIM1, HIF3A, HIVEP3, HOPX, HS6ST1, HSPA1A, HSPB1, HSPH1, HTRA1, ID2, IER3, IER5L, INHBA, IPMK, IRS2, ITPK1, JAK2, JDP2, JMJD6, JUNB, KALRN, KATNA1, KCNF1, KDM6B, KEAP1, KIF1B, KIF22, KLF2, KLF4, KMT2E, KMT5A, LONRF3, LRRTM1, MAP2K3, MAS1, MAT2A, MBP, MCAM, MCL1, MFAP3, MFSD2A, MIDN, MKKS, MKNK2, MT-CO2, MT-ND1, NADK, NDUFB5, NEDD9, NFIL3, NFKBID, NICN1, NOSIP, NPAS4, NPTX2, OPALIN, OSBPL3, OTUB2, P4HA1, P4HA2, PAK5, PANK1, PDGFB, PDIA4, PDP1, PER1, PER2, PGLYRP1, PHF10, PHF21B, PHOSPHO2, PIGP, PIM3, PLAT, PLEKHF1, PLIN4, PLXNA2, POLR2E, PPCS, PPP1R14A, PPP1R3C, PPP2R1B, PRKD2, PRPF3, PRR3, PRRT1, RAB10, RAB11FIP2, RAB15, RAB34, RASL11A, RBM11, RCAN1, REM2, RFX4, RHBDL3, RILPL2, RIN2, RIPPLY2, RND3, RNF10, RTN1, SAP30, SBK1, SCN8A, SDF2L1, SERF1A, SERINC2, SERPINH1, SERTAD1, SGK1, SGSM1, SGTB, SLC22A8, SLC23A3, SLC25A25, SLC2A1, SLC2A3, SLC35F1, SLC66A2, SLITRK1, SMOX, SNX16, SORCS3, SOWAHB, SOX11, SOX12, SPRY4, SRF, SRSF7, SSTR2, STK40, SULT2B1, SUMO2, TAMALIN, TIMP3, TMEM109, TMEM33, TNFRSF12A, TNFRSF25, TNS3, TPM4, TRAF3, TRAPPC6B, TRIB2, TSC22D3, TUBGCP2, UBFD1, USP1, VASN, WNT10A, XBP1, XPA, ZC3H6, ZCCHC17, ZMYND8, ZNF414, ZRANB1, ZSWIM4
